Paper: PMC12504563
Gene lists read by software from the paper's tables and supplementary files (Rummagene). Names were converted to human gene symbols, whatever the organism studied; row order is not kept.

Column: 43856_2025_1127_MOESM6_ESM.xlsx-Protein_interactions-Gene_Name
Genes (129): WEE1, SYT1, ST18, DHX40, MET, PLK2, DCX, IL6ST, RAF1, ITPR1, IGF1, SOCS6, EPHA4, AFF1, DYRK1A, GJA1, ADAM9, GRIN2A, CAST, LRP1B, TARDBP, PIK3CA, PCDH11X, SYNJ1, NFIB, PKP4, SP1, VPS26A, RCOR1, MEF2D, RB1, PTGES3, APPL1, NEDD9, ATXN1, LIN28A, LRP6, DLL1, FBXW7, HIF1A, ZNF292, PTEN, VLDLR, NEFM, PDCD4, CFL2, SMAD2, CALM2, CD47, CD2AP, EHMT1, RUNX1T1, ANK3, DPYSL2, PLCB1, RBBP6, SOCS1, MARK1, NR4A3, PRKAA1, BDNF, NAV3, CCND1, PDE7A, PTPRG, FOXO1, SHANK2, TGFBR2, FMR1, ELAVL2, RBMS3, ADRB1, CD69, SBNO1, LMO4, STAT3, ATM, ELK3, MEF2C, CDKN1B, LRP2, ARPP19, NFIA, MAPK1, CHRM2, MEF2A, TNRC6A, SOS2, SNCA, CCN2, PPARG, PICALM, PAG1, OGT, LIF, PRKACB, MAP2, NR4A2, MEOX2, SLC17A7, FRMD6, SNAP25, NR1H2, IDE, SRSF2, CDC42, EIF2S2, GTF2H1, ADD3, MAP2K1, ADNP, SLC30A3, FERMT2, PTBP2, CLOCK, GADD45A, NR3C1, USP9X, STIM2, BCL2L11, MYCL, SYBU, LDLR, ESR1, CLCN3, YY1, PDE5A, RAB5A, CRK
